Gene lists read by software from the paper's tables and supplementary files (Rummagene). Names were converted to human gene symbols, whatever the organism studied; row order is not kept.

Genes (19): PIGF, MMP10, TIMP1, MMP13, EGF, MMP8, FGF2, KRT18, HGF, PECAM1, MMP3, ANG, VEGFA, GAPDH, MMP9, ANGPT2, PDGFB, MMP2, HBEGF
Column: 12885_2022_9630_MOESM3_ESM.docx-0-Gene
Caption: Additional file 3. Table S2

Paper: PMC9092712
